Paper: PMC8175775
Source: Rummagene, which extracts columns of genes from supplementary tables. Genes are given as human symbols even where the study used another organism, and not in the table's order.

Column: DataSheet1.DOCX-0-Symbol
Caption: Click here for additional data file
Genes (71): ACHE ADRA1A ADRA1B ADRB2 AHR AHSA1 AKR1C3 AKT1 ALOX5 AR BAX BCL2 CASP3 CASP8 CASP9 CAT CD14 CHRM1 CHRM2 CHRM3 CHRM4 CHRNA2 CYP1A1 CYP1A2 CYP1B1 CYP3A4 DIO1 ESR1 F7 GABRA1 GSTM1 GSTM2 GSTP1 HAS2 HMOX1 ICAM1 IKBKB IL6 INSR JUN KCNH2 LBP MAP2 MAPK8 MMP1 NCOA2 NOS2 NR1I2 NR1I3 NR3C2 OPRM1 PGR PON1 PPARG PPP3CA PRKCA PRSS1 PSMD3 PTGS1 PTGS2 RELA RXRA SCN5A SELE SLC2A4 SLC6A2 SLC6A4 SLPI STAT1 TNFSF15 VCAM1

Column: fphar-12-690118.nxml--Symbol
Caption: higher degree in this process, which explains their significance in the network (degree >3) (**Table 3**)  Top 12 high degree genes in the networkPGRPTGS1PTGS2NR3C2TNFSF15CHRM2BCL2BAXJUNCASP3PPARGHAS2
Genes (12): BAX BCL2 CASP3 CHRM2 HAS2 JUN NR3C2 PGR PPARG PTGS1 PTGS2 TNFSF15

Column: fphar-12-690118.nxml--Symbol_1
Genes (24): AHR AKT1 ALOX5 CAT CYP1A1 CYP1A2 CYP3A4 ESR1 GSTM1 GSTP1 HAS2 HMOX1 ICAM1 IKBKB INSR MAPK8 MMP1 NR1I2 NR1I3 RELA SELE SLPI STAT1 VCAM1
